Paper: PMC4188923
Source: Rummagene, which extracts columns of genes from supplementary tables. Genes are given as human symbols even where the study used another organism, and not in the table's order.

Column: v1.xml-Table_3a-Gene
Genes (10): APOE, BDNF, COMT, DRD2, DRD3, DRD4, DTNBP1, HTR2A, NRG1, SLC6A4

Column: v1.xml-Table_3b-Gene
Genes (9): CFB, HLA-DQA1, HLA-DRA, MICB, MSH5, NOTCH4, TNXB, TSBP1, WHR1
